Gene lists read by software from the paper's tables and supplementary files (Rummagene). Names were converted to human gene symbols, whatever the organism studied; row order is not kept.

Genes (217): KCNJ3 GABRA1 MT1X PDK3 SORL1 MLLT11 SYT1 SCN8A H4C4 H4C14 LMBRD2 SYN2 TGFB2 PREPL SLC39A10 CAMK2D SV2A GBP2 CMAS OPALIN CNKSR2 GRIN2B PJA2 NEGR1 CAP2 NRN1 NLK NSF MT1H NEFL PCSK1 EPM2AIP1 ATP6V1C1 CSRNP3 TBC1D9 EEIG2 STXBP1 SLC22A17 PDP1 NOMO2 ATP2B1 PGM2L1 PPP3CB CDH8 PCP4 NXPE3 STMN2 SNURF TAS2R43 CD200 SYT4 MT1F SYN1 H4C13 NAP1L3 CLTC SGTB NECAB1 CACNG3 NOMO3 MT1G AKAP11 TMEM14A BTBD8 H1-4 CXCL11 LONRF2 SERPINI1 TAGLN3 ATP5F1B RGS7BP ATP6V0A1 RGS4 ATP6V1A B4GALT6 NUAK1 TRHDE ZNF483 C11orf87 HIVEP2 MICU3 MT2A DIRAS2 NELL2 ERLEC1 CADPS H4C15 KCNB2 CLVS2 OPCML CNTNAP2 GABBR2 PAK1 DCLK1 NFKBIZ UBL4B H4C5 PMP2 RAB27B NEFH GOT1 CDKL2 RCAN2 CACNB4 SLC25A4 INA H4C9 AK5 NAPB GRIN2A H4C2 SNRPN ATL1 NALF1 PLPPR4 SLC17A6 HGF GAD2 CAMK1G SVOP H4C16 NAPG MT1M ANXA6 CFH CDKL3 NOMO1 ATP9A TSPYL4 PI4KA RASGRF2 SLC2A13 MYO5A SLC24A2 GBP1 PRKCB NDRG3 KIAA1549L ENO2 RAB3B TUBA1B FAIM2 TRIM37 NECAP1 PLCB1 DMXL2 SV2B KRT222 CACNA2D1 MYCBP2 IPCEF1 KCNA3 H4C11 HMGCS1 FAXC HS6ST3 PPP2CA FAM234B TOMM34 HTR2A TOMM70 BCAS2 SYP H4C6 CLSTN3 RTN1 VIP ATP1A1 RORB GLS GAP43 H4C3 SLC9A6 GUCY1B1 KCNC2 ATP2A2 SCN1A H4C8 ATP6V1B2 USP11 ELAVL4 HCN1 CXCL10 DNAJC6 FRMPD4 AASDHPPT DYNC1H1 ITFG1 TESPA1 PPP3CA SERINC3 GABRG2 NEUROD6 ATP1A3 GABRA4 SULT4A1 SLC38A1 TUBB4A STRBP SCN2A RPH3A FRRS1L SERTM1 H4C12 PCDHGC5 SST GPR158 B3GALT2 UBE2QL1 CLSTN1 H4C1 KIT SYNJ1 ATRNL1 GABRB2 GPR22 TRRAP
Column: ALZ-21-e70730-s001.xlsx-DEGs_for_Vene_plot-Unnamed_2

Genes (959): P4HTM CELF5 MCTP1 AKAP8L SEZ6L2 EIF1 NELL2 IQCJ-SCHIP1 ADGRL2 PTK2B STMN4 XRN1 MDGA2 ATP6AP1 PRICKLE1 HSPA1A CHSY3 NRXN1 ATP5F1B MAPK11 DNAJC7 MBP UNC5C FAIM2 RTL8C GRM1 SNX10 RAP1GAP DDX24 CSDE1 GALNT13 CADM2 OCIAD1 NFIB GRM8 CAMSAP2 RPL10 UQCR10 GLCCI1 ACTR2 PSMA7 KIFC2 MT-ND5 COXFA4 TMOD2 ITPKA LRBA EDIL3 DAB1 PKP4 TLE4 CACNA1C NFATC3 SNCA ATP6V1B2 TM2D3 BCOR VAPA H3-3B CNTNAP5 RPL27A H2AZ1 VPS13B RALYL TOX MGST3 POLR2K PEG10 ZFAND5 RAB3A HELZ HIVEP3 ATCAY RPS27 TMSB10 CAMK2D MT-ATP6 MICOS13 RPL19 TTC9B EIF5B SET KCNQ5 SNTG1 EEF1D PFKL NSG2 PRKAR2B MLXIPL SCAPER PDZD4 SPRYD3 SKP1 FER GABRA5 LCORL SPEN YWHAB AKT2 PICALM EID1 UQCRQ GRIN1 KIF5C HINT1 NISCH GAD1 NDUFS5 ANXA6 TFDP2 SCG5 TMEM14A CHGB DYNC2H1 PFDN5 KCNAB2 ACAP3 UBC LRRC7 PRDX1 PTGR1 FTL SKIC3 RPS15 MKLN1 DDX3Y AGRN PPA1 TCF25 RPS3 TAX1BP1 SEMA3C ARID1B ANKRD36 RAN ZBTB44 ATP5F1E RPL3 SERINC3 NDUFA5 BBLN ATP6V0E2 SON TRPM3 ATP5PF PDS5A COX4I1 NALF1 RPL11 YWHAH ARPP19 PIP4K2B HYOU1 FKBP8 NCOA1 LAMTOR5 MAP1B MAN2A1 NDUFA1 RTN3 RPL41 CNTNAP2 NSG1 CTNNB1 PTOV1 TSC22D1 SYNE1 CNTN3 AMPH ERC2 RYR2 ACTG1 CPNE4 CSMD2 NMT1 SLC25A4 PGK1 CELF4 CACNA1A CLCN3 SRP14 CHD5 TANC2 FTH1 CLSTN1 PDP1 YWHAE TCF12 SAP18 PLEKHA7 DMD MAP4 MPDZ FRMD4A CLASRP KCNJ6 GALNT18 CCK CDC37 RANGAP1 RTN1 ZNF428 CAMK2G RAB7A ENC1 KIAA0586 STMN2 CISD1 NAP1L5 ENO2 CALM1 KANSL1L ASIC2 GUK1 BMERB1 MAP1A REEP5 CNTN5 RAD9A C11orf58 BEX1 SLC22A17 SYNPO MGAT4C CDC42BPA SOS1 LINGO2 RPL8 NLGN1 PPDPF LRRC4B ADGRL3 ZBTB20 PPM1E GPR22 MAGI2 EHD3 ARL17B PIGQ UBE3A ROBO2 SGCD TCEAL7 WBP2 TCF4 RPS9 PRKAR1A GDI1 EXOSC6 PATJ PARK7 LDHA CFL1 PFDN2 NAV3 SDK1 PLXDC2 PKM PSD CD47 DPYSL2 RPS27A GABARAPL1 PCP4 LINGO1 RAC1 TARBP1 TUBB4A SLC25A5 RPL31 LPP PRDX5 RHEB HSD17B12 TXN AMBRA1 JPH4 GNAZ SERINC1 DOK6 SNCG TAFA2 DPP7 CAPZA2 APOD COL19A1 LRFN4 RPS25 BIN1 AGAP1 WNK1 PUM1 SEMA6B SPTBN4 ZSWIM8 MAP1LC3B FAM171A2 ELOC CST3 MDH1 KAT2A B4GALNT4 CEMIP2 YWHAQ GABBR1 MORF4L1 ERBB4 TMEM59 MIB1 PDIA2 ELK1 VAT1L AGBL4 GRM5 JUND SPP1 GHITM EP300 RPS23 NCALD DHFR CEP126 ENO1 ATP1B1 TBC1D5 MBD5 RPL36AL TRPS1 EVI5 EIF1B CUTA KCNIP4 YWHAZ IQSEC1 KIF3A TUBB4B CCDC88A ANKRD36C AP2M1 SCN3A PCMT1 OLFM1 LUZP1 WASHC1 GNAS PRXL2A DYNLT3 ARFGAP1 SELENOW EIF4A2 NAALADL2 PTMA GRM7 RPL38 SSH2 GRIK5 NEFM NDUFB2 RGS6 ARHGEF25 ITM2C ITM2B ATP6V1G1 UHMK1 FAU MAGI1 DRAP1 HIBCH CLU ANKRD30BL LMTK3 CYC1 RPS4X FAM193B SLC25A6 DYNLRB1 PDZRN4 RPLP2 DPYD KIF13A PLEC GNB1 RPL14 BEX5 COX5A ACTB CLCN7 POU2F1 TCF20 TMEM59L SOD1 FMN2 RCN2 ASPNAT MZT2B NDFIP1 YWHAG KLHL24 ZNG1E ANKRD12 MMP16 ATP5MC3 AK5 PAK1 PAFAH1B1 DPP10 MAP1LC3A PTPRS CTNND2 MLLT11 PGRMC1 PTPN13 RALGPS2 FNIP2 USP47 RIMS2 KIAA0930 TSHZ2 MRPS21 RAB11A CEP290 NSF KCNB2 AP1G2 ANKRD26 PACS1 CHGA PEBP1 MED13L ATP1A1 MTCH1 RPL37A MBNL1 SNU13 STEAP1B CADPS CACNA1B SLC38A2 NAA16 LRP3 DSE DCTN3 SPCS2 ADGRB3 KLC1 CTNNA3 CSMD1 RAB1A LANCL1 RPS6 RBM26 TUBA4A DDX17 MAP7D2 PPP1R16B RPS24 GPC5 PDE10A RNPC3 PCDH15 CAMK2N1 PREPL ZEB1 REEP2 DNAJB6 PPIA CHCHD10 FLOT1 SRSF5 CDK10 ZSWIM5 CHN1 MYO16 COPS9 FIS1 EIF3K ISCU SHPRH LY6E MSRA GPX4 COX6C AP3S1 STXBP1 NDRG4 MT-CO2 GABRA1 PDE5A MTUS2 CSMD3 KIF5A MTDH NKAIN2 CRYAB ZFPM2 ST6GALNAC5 AP2B1 TCEAL2 LRFN5 TNK2 RNF130 LMO4 BAALC AFF3 PRKN MT-ND4 HACD3 RPL34 NIPBL PNMA2 SLC26A3 ATXN7L3 SNAP25 MT-ND2 ATP5F1A DNAH14 PINK1 MAML2 PACSIN1 CLTA RPL21 FEZ2 SPOCK2 NUFIP2 PGM2L1 TMEFF2 USP9Y CMIP PPP3CB RFX3 DYNC1H1 SOX5 LRRTM3 LRRTM4 NPIPA1 LGALS1 CCSER1 CNIH2 ARHGDIG SPARCL1 NUCKS1 KLHL4 DLGAP1 CCNI DGKB AP1S1 DNAJC1 PGAM1 AHDC1 APLP2 CNTNAP3B DOCK9 MRTFA BEX4 TSPAN13 CLTC EIF1AX NFE2L1 NOVA2 GTF3C1 DSCAM RAB11FIP3 NPAS2 TUBB MAP2 ATRNL1 PJA2 CADM1 TUBA1B EPHA7 CASKIN1 SUB1 SPECC1 SATB2 RPS8 CXXC5 RPL35 TAOK2 BASP1 RPL10A SERPINI1 TBCA RPS19 ZNF804A PHYHIP CPLX1 USP11 CAMK2B DLG1 CCDC30 CDC42 ARL15 RPL29 UQCRB UQCRH DLG2 INO80D CYCS ACIN1 ZNF675 NCOA7 MT-CYB DNAJB2 PSAP CTSB DUSP8 SLC24A2 NDUFB9 RASGEF1B PPP6R3 CREG2 RPL13 PKD1 GAPDH CEND1 RAB3C MT-ND4L TMA7 WDR82 TSPAN7 PCDH11Y KHDRBS2 UBB ATP5MJ GRINA FAM3C ZNF91 SFI1 KCTD16 FEZ1 FBXW7 CKB KCND2 ATP6V1C1 TBCD VSNL1 NUDCD3 ASPH DYNLL1 IRAK1BP1 ARF1 GALNT16 CAMKMT HS3ST4 UNC5D PLD3 PCDH17 DENND4A FRAS1 MLF2 TMEM130 ZNF692 RPS7 CHM RPL15 PLPPR2 ATP6AP2 SYN3 RPS2 HYDIN MAP6 MT-CO3 TAGLN3 CCDC85B ATP6V1F GAP43 DACH1 ATP5MK PDE4D TMEM108 TPI1 NCAM2 DYNLL2 MIPOL1 APOO CDH20 VPS35 TSPYL4 PTPRK ERH TOMM7 UQCRC2 CHRM3 ACOT7 SLC44A1 SNCB CNTN4 EHBP1 IGF1R NRG1 MICAL3 WWOX MYT1L PTPRO TMEM232 ZNF804B LDHB QKI MT-ND3 RPL6 SCOC ATP6V1A CDH10 LRRC4C EPHA6 DKK3 PITHD1 PFDN1 DGKG HSP90AA1 GALNTL6 RGS11 FSTL5 CEP112 ZBTB7A SLCO3A1 TMX4 KANTR FRMPD4 NLGN4Y PKIA TOLLIP PACRG ANKRD49 DOCK4 EIF4G2 NRGN SNED1 RUNX1T1 LUZP2 PRKG1 MEF2C EDF1 FAM135B THRA LSAMP NAP1L2 POLR2E FGF14 EEF1A2 H1-10 BPTF CDH18 PABPC1 DLGAP2 SYNGR1 ACADVL GNG3 ATP5MC1 NAP1L1 MIGA1 LRP1B ARPP21 ATP2A2 XYLT1 RTN4 INTS11 VDAC3 UBE2QL1 RESF1 MAMDC2 UBE2V2 SLIT2 NOVA1 CHCHD2 TAFA1 RABAC1 MACROD2 UBTF UBE2E3 IDS RPL7 BAZ2B NFIA GRIA4 ANKS1B MARCKS NELL1 STMN3 UBE2B NDRG3 SLIT3 MYL12B ZNF638 CUL4B GABARAPL2 RNF146 LRRK1 STMN1 CACNA2D1 SLC8A1 ADAMTS19 SPCS1 FHIT TUBA1A TXNRD1 PLCL1 CLSTN2 ATP5IF1 H2AZ2 PIN1 RCAN2 MAST1 CALN1 INA TPPP NDUFA3 GRM3 HSP90AB1 PLEKHB2 MT-ND1 STXBP5L FBLL1 RPL32 TERF2IP PEX5L USP22 OPCML ARMC1 THY1 ATP6V1D COX5B ST13 RNF187 GAB1 LMO3 LONRF2 IL1RAPL1 NDUFA2 OTUD7A ICA1 PNKD RPL13A ELOB KCNT1 CBLN2 TMEM63B XPO5 CSNK1E RGS4 SLC25A3 ATP5MG KCNH7 RPS20 VPS13A BTBD8 SAT2 BMAL1 PCSK1N FLRT2 XRCC5 GOT1 SPIDR NDUFS1 MMD TMSB4X MYO9A NCDN CALM3 BEX3 MORF4L2 GIT1 ARHGAP32 TUBB2A NAPB PLP1 B4GAT1 NEGR1 NLRP1 GRIA1 TAPBP ADGRB1 HSPA8 RPL35A RETREG2 CD99L2 BAIAP2L1 PTPRR CRYM KCNQ2 SMYD3 NPTX1 NRN1 PTPRD TTC17 ID2 NEFH ATP5MC2 PPFIA3 COX6B1 BRINP3 ZMYM3 NRSN1 DSTN SORBS2 BRSK2 KIF21A HECTD1 GRIA3 AP2S1 PRKCB MAN1A1 COX7A2 RPLP1 TNRC6C NSMF PSD3 PABPN1 CIT BRK1 ATP6V1E1 HTR1E TMEM160 SEC62 VDAC1 HDX KDM2A RTF1 SLITRK5 SYP CLTB SLC39A10 CRLF3 ZMYND8 PPP1R9B LIMCH1 BEX2 UCHL1 PCDH9 WSB1 SCG2 THRB NEFL PPP2R1A GABRB1 SARAF GRID2 COX7C RFX7 MLLT3 CELF2 CENPC CPE FAM107A RPL36 PRKD1 ZFHX3 ATP5F1D CIRBP ARL6IP5 RPS14 SYN1 PDE1A APP PNMA1 SRCIN1 NRG3 FBXL16 STXBP5
Column: ALZ-21-e70730-s002.xlsx-DEGs_for_Venn-Unnamed_2

Genes (232): NAP1L1 SNCG TXN ZBTB20 ADGRV1 LONRF2 NAP1L5 SKP1 HINT1 UCHL1 ARHGDIG DPP7 COX7C UHMK1 LUZP2 TAGLN3 FBXW7 TUBB2A BEX3 TMSB10 NAPB PJA2 SPOCK3 PITHD1 HSP90AA1 CCK ATP6AP2 BASP1 ID2 SNCA CHN1 MDH1 MLF2 YWHAH CLCN3 PFDN1 SERINC1 STMN3 TMTC2 HYOU1 GABARAPL2 EEF1A2 VSNL1 CPE CHCHD10 PKM CKB TSPAN7 KAZN BRK1 RAC1 TUBA4A THY1 ADARB2 PCP4 STMN1 GPC5 EHD3 PKD1 UQCRB TTC9B NAALADL2 CPLX1 CYCS ATP2A2 RTN1 CAPZA2 GRIP1 ATP5MK NXPH1 YWHAB ATP5MJ PNMA2 L3MBTL4 DYNLL1 GLUL SAP18 PRKN PIP4K2A CREG2 ENC1 KLC1 PEG10 ACTB RAB3A MLLT11 GHITM NDFIP1 CTNNA3 MBP CHGA OLFM1 CCDC85B ERBB4 SCG5 RAB3C KIFC2 HSPA8 ATP5IF1 ATP5MC3 SNAP25 RTL8C MAP4 UBB IDS MIB1 TMA7 CALM1 PTGR1 RASGEF1B PTPRM STMN2 RPL29 PITPNC1 SET ATP6V1A CIRBP SELENOW GNAS PCDH15 LDHA TUBA1B RTN3 PGM2L1 LMO4 ATP5F1A KIRREL3 MTCH1 NDUFA3 MAML2 NDRG4 NEFL MMD EXOSC6 ZNF91 ZNF536 LAMTOR5 SERINC3 PGAM1 BEX1 GNG3 CRYM PREPL CHCHD2 WWOX SNU13 CST3 RNF187 ATP6V1F DKK3 MT2A RGS4 DYNLRB1 GAPDH CSDE1 ERH PCSK1N SPP1 PPIA MGST3 MAP1LC3B ENO2 RETREG2 PEBP1 EIF4A2 GAP43 SLC25A6 DPYSL2 PCMT1 BEX4 ST13 ENOX1 TOLLIP AP2M1 ATP6V1B2 GNAZ ARMC1 QKI DYNC1H1 BCOR PATJ EID1 TUBB ATP6V1E1 CLU SEC62 CRYAB TSHZ2 TPI1 GPX4 NEFM ATP1B1 TCEAL7 GRIK1 PGRMC1 SPRYD3 SOD1 VAT1L NEFH CLTB YWHAE RPL15 YWHAZ H2AZ1 FKBP8 CFL1 ISCU YWHAG PINK1 SLC26A3 SNCB DOCK10 INA CNTN5 AP1S1 CALM3 UQCR10 UBE2QL1 NAV2 TMSB4X PLP1 DYNLT3 PGK1 RTN4 DSTN UQCRH FBXL16 MAP1B PNMA1 RHEB ATP6V0E2 NPTX1
Column: ALZ-21-e70730-s002.xlsx-FC_for_DLB_PINK1-_vs_DLB_PINK1-The_fold_change_FC_of_genes_between_DLB_PINK1-_and_DLB_PINK1_neurons

Paper: PMC12457948
